Paper: PMC9790922
Gene lists read by software from the paper's tables and supplementary files (Rummagene). Names were converted to human gene symbols, whatever the organism studied; row order is not kept.

Column: Table_2.DOCX-0-N0
Caption: time constraints. The characteristics of students who participated in the interview were displayed in **Supplementary File S2**  Baseline characteristics of study participants  Click here for additional data file
Genes (16): PSMD1, RPS13, RPS15, RPS16, RPS17, RPS18, RPS19, RPS20, RPS21, RPS23, RPS24, RPS25, RPS26, RPS27, RPS28, RPS5
